Paper: PMC4259504
Source: Rummagene, which extracts columns of genes from supplementary tables. Genes are given as human symbols even where the study used another organism, and not in the table's order.

Column: ott-7-2227.nxml--Target
Caption: selected tumor cells. A number of anti-MT-based ADCs are currently undergoing active clinical trials (**Table 2**)  Antibody–drug conjugates (ADCs) in humansHER2CD30Glycoprotein NMB (GNMB)CD56PSMACD19EGFRCD79bCD22CD33
Genes (8): NCAM1, CD19, FOLH1, CD33, TNFRSF8, ERBB2, EGFR, CD22
